Source: Rummagene, which extracts columns of genes from supplementary tables. Genes are given as human symbols even where the study used another organism, and not in the table's order.

Genes (1384): AAMP, AARS1, AARS2, ABCB10, ABCC2, ABCC5, ABCD3, ABCD4, ABCE1, ABCF2, ABCG1, ABHD17B, ABHD5, ABLIM3, ABR, ABT1, ACAA2, ACO2, ACOT9, ACP1, ACSL3, ACTA2, ACTN2, ACTR3, ACTR5, ADAM28, ADAMTS19, ADAT1, ADCK2, ADCY7, ADCY9, ADGRG5, ADNP, AGL, AGO1, AGPAT3, AIFM1, AK2, AKIRIN1, AKTIP, ALCAM, ALDH4A1, ALG10B, ALG11, ALG5, ALKBH5, ALOX15, AMD1, AMFR, AMMECR1, AMT, AMY1C, ANAPC1, ANGEL1, ANK3, ANKMY1, ANKRD12, ANKRD13D, ANKRD16, ANKRD20A1, ANKRD33, ANKRD34B, ANKRD49, ANKRD9, AP2S1, AP3M1, AP3M2, APAF1, APEX1, APEX2, APH1A, APMAP, ARAF, ARB2A, ARHGAP25, ARHGAP9, ARHGEF18, ARHGEF28, ARID3A, ARPC3, ARRB2, ARRDC1, ARRDC2, ARSA, ARSK, ASB13, ASH2L, ASPSCR1, ATAD1, ATF4, ATF5, ATG16L2, ATIC, ATOX1, ATP10D, ATP11B, ATP1B1, ATP1B3, ATP2A2, ATP2B4, ATP5F1D, ATP5MC2, ATP5MJ, ATP5PF, ATP6V1C1, ATP6V1G2, ATP9B, ATRIP, ATRX, ATXN7L2, AUP1, AVIL, AVPI1, AZIN1, B4GALT4, B4GALT7, BACE2, BAG3, BANK1, BANP, BASP1, BATF, BAZ1A, BAZ2A, BCKDHB, BCL11A, BCL11B, BCL2L1, BCOR, BCR, BEGAIN, BEND5, BIN1, BKGD, BLK, BOLA2, BPHL, BRAF, BRD10, BRD9, BRF2, BROX, BRPF1, BRPF3, BTF3, BTK, BZW2, C15orf40, C19orf12, C19orf25, C19orf53, C1GALT1, C1QBP, C1orf159, C1orf198, C1orf216, C2CD2, C5AR2, C5orf34, C6orf62, C6orf89, C9orf72, CA1, CA2, CA5B, CACNA1E, CACNA1H, CAMTA1, CANT1, CAPG, CAPNS1, CARD19, CASC3, CASK, CASP6, CASP8, CAST, CASZ1, CAT, CAV2, CAVIN4, CBFA2T3, CBR3, CBX7, CCDC125, CCDC167, CCDC34, CCDC59, CCDC69, CCDC91, CCL3, CCM2, CCND2, CCNDBP1, CCR2, CCT3, CCT7, CCZ1B, CD151, CD1C, CD247, CD40LG, CD53, CD69, CD82, CDAN1, CDC14A, CDC20, CDC37, CDC42, CDC42EP2, CDC45, CDC5L, CDK19, CDK2, CDK5RAP2, CDK5RAP3, CDKN2C, CDKN3, CEACAM4, CELF6, CENPB, CENPQ, CEP19, CFP, CHCHD3, CHD1, CHD4, CHEK1, CHFR, CHKA, CHKB, CHMP2A, CIDEB, CIRBP, CITED2, CKAP2, CLC, CLCF1, CLCN3, CLDN14, CLDN18, CLEC10A, CLEC12B, CLEC4C, CLK1, CLN3, CLP1, CLYBL, CMKLR1, CMTM3, CNEP1R1, CNNM4, CNOT1, CNOT7, CNPY3, COL8A2, COMMD5, COP1, COPS2, COPZ2, COQ6, CORO1B, COX11, COX19, COX4I1, COX5B, COX6C, CPAP, CPSF1, CPSF2, CPSF4, CRAMP1, CRBN, CRIP1, CRLF3, CRTC2, CRYZ, CSE1L, CSF2RA, CSNK1G3, CSTA, CSTF2, CTAGE6, CTDSPL2, CTIF, CTR9, CTSD, CTSZ, CWF19L1, CWF19L2, CXCL8, CYB5D1, CYLC2, CYP26A1, CYP51A1, CYTH4, DAGLB, DAPP1, DARS2, DCAF6, DCK, DCTN5, DCUN1D3, DDB2, DDIT3, DDIT4, DDX17, DDX27, DEAF1, DEF8, DENND6B, DEPDC5, DESI2, DET1, DFFA, DGCR6, DGUOK, DHRS12, DHTKD1, DHX40, DHX9, DIABLO, DIAPH1, DISC1, DKC1, DLD, DMXL1, DNA2, DNAAF10, DNAJA1, DNAJA3, DNAJB14, DNAJC10, DNAJC3, DNAJC7, DNM2, DNMT3A, DOK7, DOLPP1, DPM1, DPP9, DRG1, DSC2, DSCAM, DSP, DTX3, DUS1L, DUSP14, DUSP23, DUSP26, DUSP5, DVL2, DYNLRB1, DZANK1, E2F6, EAPP, ECD, ECE1, ECH1, ECHDC2, EDC4, EEF1A1, EEF1B2, EFEMP2, EFNA4, EFNB1, EFR3A, EHD1, EIF2S3, EIF3I, EIF4A3, EIF4B, ELAPOR2, ELF1, ELF4, ELK1, ELL2, ELMO1, ELMOD3, ELP4, ELP5, EMP2, ENPP5, EP400, EPB41, EPC2, EPHA1, EPHA10, EPS15, ERBB4, ERF, ERGIC1, ERP27, EVI2A, EXOC6, EXOSC10, EXOSC5, EXOSC6, EZH2, F12, F2RL1, F8, FADS1, FAF1, FAF2, FAM114A2, FAM131B, FAM13B, FAM156A, FAM193A, FAM219B, FAM234B, FAM241B, FAM24B, FAM86B1, FAM89A, FASTK, FBLN5, FBN2, FBXL15, FBXO32, FBXO33, FBXO4, FBXO7, FBXO8, FBXW4, FCER2, FCGR2B, FCHO1, FGFR1OP2, FHL2, FIBP, FIS1, FKBP3, FLAD1, FLCN, FLI1, FLNB, FLOT1, FLVCR1, FLYWCH1, FN3KRP, FOS, FYTTD1, FZD2, GAB2, GADD45G, GALK2, GALM, GALNT11, GALNT3, GAPDH, GARRE1, GASK1B, GATAD2A, GBA2, GBGT1, GCNA, GEMIN5, GFM1, GFRA2, GFRA4, GGA3, GGT1, GID4, GK5, GLIPR2, GLT1D1, GLUL, GMCL1, GNAQ, GNG10, GNGT2, GON4L, GOSR2, GOT1, GPBP1L1, GPC2, GPR141, GPR160, GPR68, GPSM3, GRB10, GRPEL1, GSDMB, GSDMD, GSG1L, GSTM4, GTF2E1, GTF2E2, GTF2I, GTF3A, GTPBP8, GYPC, H2AC18, H2BC11, H2BC5, H3-3A, H3C14, H4C12, HACD3, HAPLN3, HBA2, HBS1L, HDHD5, HEATR3, HECTD3, HEG1, HERC6, HES4, HFE, HIBCH, HIC2, HIGD1A, HIKESHI, HINFP, HK3, HLA-A, HLA-DOA, HLA-DQB1, HLA-G, HLTF, HMG20B, HMGB2, HMGCR, HMGN1, HNRNPAB, HNRNPDL, HNRNPH3, HOMER2, HOXB6, HPS5, HSBP1, HSD17B11, HSPA1B, HSPA1L, HSPA6, HTATIP2, HYAL3, HYPK, IARS2, IBA57, IBTK, ICOSLG, IDO1, IFIT3, IFNGR1, IFRD1, IFT52, IFT56, IFT88, IFTAP, IGSF6, IGSF9B, IKZF3, IKZF5, IL10RA, IL11RA, IL4R, ILF3, IMPDH1, ING2, INPP1, INPP4A, INPP5A, INSIG2, INTS4, INTS6, IPO13, IRAK3, IRF2BP2, IRF5, IRF8, ISG20, ISY1, ITGB1BP1, ITGB2, ITGB5, JADE1, JOSD1, KBTBD6, KCND1, KCNG1, KCNJ15, KCNMB1, KCNQ1, KCTD5, KCTD9, KDM4C, KDM6A, KHNYN, KHSRP, KIAA0319, KIAA0319L, KIAA0408, KIAA0586, KIF1B, KIF6, KIR2DL3, KISS1R, KLC1, KLF10, KLHL18, KLHL9, KLRG1, KMT2A, KMT5A, KMT5B, KNSTRN, KPNA1, KPNA4, KPNA5, LACTB2, LAMP2, LAMTOR3, LARGE1, LASP1, LBH, LCMT2, LCP1, LCP2, LDAF1, LDAH, LENG8, LEPR, LFNG, LGALS3BP, LGALSL, LHFPL3, LIG3, LILRA3, LIMK2, LIMS1, LIN37, LIN7B, LMBRD1, LMTK3, LPAR2, LPIN1, LPIN2, LPP, LRATD2, LRBA, LRCH4, LRIG2, LRP1, LRPAP1, LRPPRC, LRRC47, LRRC58, LTAP1, LTBP4, LYPLA1, LZIC, MAFA, MAGEH1, MAGEL2, MANBAL, MANSC1, MAP2K2, MAP3K11, MAPK3, MAT2B, MATK, MBIP, MBNL2, MBTPS1, MC1R, MCM7, MCOLN2, MCTP1, MDH1, MDP1, ME2, MED15, MED23, MED30, MED4, MED6, MED8, MEF2A, MEGF10, MEGF9, MEOX1, METTL22, METTL3, MEX3C, MFAP1, MFN1, MFN2, MGLL, MGP, MIA3, MID1IP1, MIMS1, MINPP1, MIS18BP1, MKNK2, MKRN1, MLEC, MLKL, MLYCD, MMRN1, MORF4L2, MPC1, MPDU1, MPHOSPH10, MPPE1, MRE11, MRPL13, MRPL22, MRPL30, MRPL43, MRPL44, MRPL50, MRPL54, MRPS10, MRPS18C, MRPS21, MRPS22, MRPS26, MRPS31, MRTFA, MSL3, MSN, MSRB2, MTA1, MTHFD2, MTHFD2L, MTMR14, MTMR2, MTMR9, MTR, MTREX, MTRFR, MTX1, MUC6, MUL1, MVB12B, MVD, MX1, MXI1, MYCBP, MYL9, MYNN, MYO9B, NAA15, NAAA, NAGPA, NALF2, NAMPT, NCAM1, NDC80, NDUFA7, NDUFAF4, NDUFB8, NECAB2, NELFCD, NFIC, NFKBIB, NFYB, NGRN, NIBAN3, NKIRAS1, NKIRAS2, NKX3-1, NLRP7, NME1-NME2, NME2, NMNAT3, NMT2, NOA1, NR1D2, NR2F6, NR3C2, NRBP1, NRM, NSFL1C, NSMF, NSUN3, NSUN6, NT5M, NTPCR, NUB1, NUBP2, NUCB2, NUDT1, NUP160, NUP205, NUP43, NUP85, NUTF2, OAF, OAS1, OAT, ODF2, OMA1, OPA3, OPN3, OR2A1, ORAI2, ORMDL3, OSBPL10, OSBPL2, OSGEPL1, OTOF, OXCT2, P2RY13, P3H1, P3H2, P4HTM, PAAF1, PAF1, PAK2, PAN2, PAQR4, PARD6A, PARM1, PARVB, PASK, PBRM1, PCBD2, PCBP1, PCED1A, PCGF6, PCMT1, PCYT2, PDCL3, PDHX, PDK1, PDPK1, PDPR, PDS5A, PDS5B, PDSS2, PDXK, PEAK3, PER3, PES1, PEX19, PEX5, PFDN6, PFKFB4, PHF14, PHKB, PHKG2, PHPT1, PHYKPL, PI4KA, PI4KB, PIAS2, PID1, PIGO, PIK3AP1, PINK1, PIP5K1C, PITPNC1, PITPNM1, PKD1, PKM, PLAAT1, PLAAT3, PLAC8, PLD3, PLEKHA1, PLGLB2, PLIN3, PLPP1, PLPPR2, PNKD, PNOC, POC1B, POGLUT3, POGZ, POLD1, POLE4, POLG2, POLR2C, POLR2J, POLR2J3, POLR2L, POTEH, PPM1M, PPP1R10, PPP1R14B, PPP1R15A, PPP1R15B, PPP1R21, PPP2R2B, PPP2R3A, PPP2R3C, PPP2R5E, PPP3CA, PPP4R3B, PPP6C, PPP6R2, PRDM1, PRDM6, PREPL, PRMT2, PRMT3, PROS1, PRPF38A, PRPF40A, PRR5, PRRG4, PSD3, PSMC6, PSRC1, PTBP1, PTGDS, PTGS1, PTP4A3, PTPA, PTPN23, PTPN6, PTPRC, PTPRCAP, PTPRE, PTPRR, PUM3, PUS1, PXMP4, PYHIN1, QDPR, QRICH1, RAB1B, RAB27A, RAB2A, RAB31, RABL2A, RAD51AP1, RALGPS1, RALGPS2, RANBP10, RANBP2, RANGAP1, RARA, RASA3, RASSF5, RAX2, RBBP4, RBBP6, RBIS, RBM11, RBM14, RBM34, RBM4, RBM42, RBMS1, RBX1, RCN2, RDH13, RELL2, REPS2, RETN, RETREG2, RFC2, RFC5, RFNG, RFXAP, RGCC, RGL1, RGL4, RGS1, RGS10, RHD, RHEB, RHOF, RHOT2, RIC8B, RIN1, RIOK1, RIOK2, RIT1, RNASET2, RNF126, RNF138, RNF149, RNF181, RNF213, RNF44, RNH1, ROCK2, RP2, RPAP2, RPF1, RPF2, RPL11, RPL12, RPL17, RPL27, RPL28, RPL32, RPN1, RPS14, RPS16, RPS24, RPS27, RPS28, RPS3A, RPS6, RPS6KA3, RPS6KA5, RPS6KC1, RRP7A, RTN3, RUFY1, RUVBL1, RYK, S100PBP, SAAL1, SAE1, SAMD1, SAMD3, SAMM50, SAR1A, SARS2, SCAF4, SCAMP2, SCMH1, SCN3A, SCN9A, SCRN2, SCYL3, SDHB, SEC22C, SEC23B, SEC24C, SEC24D, SEC61A1, SECTM1, SELENOM, SEMA4B, SEPHS1, SERF1B, SERINC3, SERPINE2, SERPING1, SERTAD2, SF3B1, SFMBT2, SFXN4, SH2B2, SH2D5, SH3KBP1, SH3RF1, SHMT2, SIGLEC10, SIGLEC5, SIRPG, SIRT4, SKAP2, SKIC8, SKP2, SLA, SLAMF8, SLC13A3, SLC18B1, SLC22A17, SLC24A4, SLC25A11, SLC25A15, SLC25A19, SLC25A20, SLC25A26, SLC26A8, SLC2A1, SLC2A14, SLC2A5, SLC2A9, SLC30A5, SLC35A3, SLC38A2, SLC39A10, SLC41A1, SLC43A3, SLC6A6, SLC71A2, SLC75A1, SLCO3A1, SLIRP, SMC1A, SMC6, SMN1, SMYD2, SNAP29, SNIP1, SNRPN, SNURF, SNX29, SOD1, SON, SPATA7, SPCS1, SPG21, SPG7, SPOCK2, SPPL3, SPRTN, SPTBN1, SQOR, SQSTM1, SREBF1, SRM, SRP54, SRPK2, SRRD, SRSF11, SS18L1, SSB, SSH2, SSU72, ST6GAL1, ST6GALNAC2, STAB1, STARD3, STAT3, STAU1, STH, STK10, STK24, STK25, STK26, STK3, STMN1, STOML2, STX3, SUCLA2, SUCLG2, SULF2, SULT1A1, SULT6B1, SUN3, SUPT20H, SURF1, SVIL, SZT2, TAB2, TADA3, TAF1, TAF12, TAF1A, TAF6, TAGAP, TALDO1, TASL, TASOR, TBC1D10B, TBC1D13, TBC1D7, TBX22, TCAIM, TCEA2, TCEAL8, TCF12, TCF20, TCF3, TCHP, TCP1, TEDC1, TERF2IP, TESK2, TEX10, TFDP1, TFIP11, TFPI, TFRC, TGFBI, TGOLN2, TGS1, THAP12, THAP6, THAP7, THOC5, THRA, THRAP3, THUMPD3, TIAM1, TICAM2, TIGD7, TIMCC, TIMM23, TIMM9, TJP2, TJP3, TKTL1, TLK2, TLR6, TLR8, TM9SF4, TMCC2, TMED2, TMEM101, TMEM120A, TMEM129, TMEM131L, TMEM138, TMEM14C, TMEM175, TMEM234, TMEM254, TMEM38B, TMF1, TMT1A, TMUB1, TMUB2, TNFAIP1, TNFRSF10C, TNFRSF8, TNFSF12-TNFSF13, TNFSF14, TNPO2, TNS3, TOB1, TOE1, TOM1L2, TOMM7, TP53I13, TPM4, TPST1, TRAF3IP2, TRAPPC11, TRAPPC2, TRAPPC6B, TRIM27, TRIM32, TRIM35, TRIM56, TRIM6, TRIP11, TRIP4, TRMT10C, TRMT13, TRMT61A, TRNT1, TRRAP, TSEN54, TSHZ2, TSPAN3, TSPYL2, TSR2, TTC17, TTC8, TTLL12, TUT4, TVP23B, TWIST1, TXN2, TXNDC15, TXNDC17, TXNRD2, TYK2, UAP1L1, UBA6, UBASH3B, UBE2E3, UBE2H, UBE4B, UBIAD1, UBL7, UBOX5, UBR2, UBR7, UBXN6, UCHL3, UFD1, UGP2, UNC119, UNC93B1, UPF3A, USE1, USP15, USP22, USP25, USP39, USP9X, UTRN, UTS2, VAMP4, VAV3, VNN1, VPS13D, VPS33A, WASHC1, WASHC2C, WASL, WBP1L, WDR1, WDR19, WDR33, WDR4, WDR43, WDR54, WDR89, WDR91, WHR1, WIPF1, WLS, WNT2B, WSB1, WWP2, XKR8, XPNPEP1, XPO4, XXYLT1, YEATS2, YTHDC1, YWHAZ, ZBED5, ZBTB24, ZBTB25, ZBTB34, ZBTB45, ZC3H12A, ZC3H18, ZC3H6, ZC3H8, ZC3HAV1, ZCRB1, ZDHHC18, ZDHHC20, ZER1, ZFAND2B, ZFP91, ZFPM1, ZFYVE16, ZMAT3, ZMPSTE24, ZMYM2, ZMYM3, ZMYM6, ZMYND8, ZNF138, ZNF142, ZNF143, ZNF174, ZNF175, ZNF197, ZNF20, ZNF224, ZNF24, ZNF248, ZNF251, ZNF260, ZNF283, ZNF286A, ZNF304, ZNF326, ZNF337, ZNF358, ZNF365, ZNF415, ZNF428, ZNF485, ZNF493, ZNF502, ZNF529, ZNF562, ZNF577, ZNF586, ZNF589, ZNF615, ZNF644, ZNF646, ZNF664, ZNF672, ZNF679, ZNF687, ZNF75A, ZNF792, ZNF80, ZNF823, ZNF831, ZNF875, ZNF92, ZNG1E, ZNHIT6, ZP3, ZRANB2, ZSCAN18, ZYG11B, ZZZ3
Column: 5830971.f1.xls-Sheet1-Genes_Symbol
Caption: Supplementary Table 1: List of differently expressed genes in relevant group-group comparisons provided to complement Figure 4. The genes listed all had adjusted P = 0.01 and log2 (fold change) = −1 or = 1

Paper: PMC5317119
